Paper: PMC7793719
Source: Rummagene, which extracts columns of genes from supplementary tables. Genes are given as human symbols even where the study used another organism, and not in the table's order.

Column: Table_3.XLSX-Sheet1-CLUSTER_1_TNF_-dependent_genes
Caption: Click here for additional data file
Genes (27): FBN1, FLT4, ACTG1, ACTB, COL17A1, MMP2, BCAR1, NPNT, COL14A1, MRC2, SERPINH1, BMP1, COL4A6, PLAUR, COL18A1, LOXL1, COL5A2, VCAN, NTN4, COMP, LTBP3, LTBP4, PGF, IGF1, CTSB, NID1, LAMC1

Column: Table_3.XLSX-Sheet1-CLUSTER_2_TNF_-independent_genes
Caption: Click here for additional data file
Genes (12): RELN, NRAS, TNXB, PIK3R2, LOXL3, COL1A2, MMP14, TMPRSS6, PDGFB, COL15A1, COL1A1, MYLK

Column: Table_2.XLSX-2week_LAA-Note_Fold_change_of_greater_than_1_indicates_higher_expression_in_Swim_WT_Fold_change_of_less_than_1_indicates_higher_expression_in_Sedentary_WT
Caption: Click here for additional data file
Genes (149): COL6A3, ITGA4, ABI3BP, NDNF, NPNT, ELN, COL19A1, COL6A2, FN1, ITGAL, COL15A1, LAMC1, COL4A4, LGI4, NTNG1, LOXL3, SCUBE1, ADAMTS1, VWCE, MMP2, LRP4, LTBP3, RSPO1, ITGB6, FGF2, ADAMTS18, DST, COL12A1, EMILIN1, ADAMTS2, THBS3, PRKCA, ADAM10, THSD4, FMOD, RELN, TLL1, THBS2, MMP14, COL16A1, MMP16, SLIT2, SH3PXD2A, MMP13, COL1A2, COL5A1, LAMA3, ITGA7, DDR2, LAMA2, SMOC1, EFEMP1, COL25A1, COL4A2, SNED1, ADAM12, CRISPLD2, COMP, IGSF10, NRXN1, CAPN6, ADAMTS3, COL5A3, COL4A3, ITGA3, TIMP2, CRIM1, PXDN, COL6A5, MMRN1, MFAP4, BMP1, FBLN5, ITGA2, TNXB, COLQ, SDC4, COL18A1, ADAM19, LAMB3, FBLN1, LAMC3, LTBP4, VWF, ADAMTS4, COL17A1, FBN2, ADAM17, COL23A1, PAPLN, ITGAV, COLGALT2, NID2, JAM3, COL6A1, P3H3, LTBP1, SPARC, MMRN2, MFAP3, AEBP1, ITGA6, ITGA11, COL26A1, HMCN1, COL3A1, MFAP2, LOXL4, LAMA4, LOXL2, COL4A6, FNDC1, COL4A5, PLOD2, FRAS1, ITGB8, COL5A2, RSPO3, CRISPLD1, NTN1, IGFBP5, NID1, COL14A1, CASK, SVEP1, FBLN2, KCP, FBN1, BMP2, CAPN5, COL13A1, COL6A6, GDF5, COL1A1, SLIT3, IGFBP3, MATN4, NTN4, CILP2, HSPG2, P3H1, MMP15, LAMB2, SDC3, CD44, VCAN, AGRN, LOXL1, TMPRSS6

Column: Table_2.XLSX-2week_LAA-Unnamed_4
Caption: Click here for additional data file
Genes (71): COL3A1, ITGA9, ICAM2, COL4A2, ITGA7, COL1A2, LAMB3, LAMA2, COL4A6, COL16A1, SDC4, ITGAL, THY1, COL4A3, CD44, VAV3, ADGRA2, L1CAM, PLAUR, FGF2, FN1, COL18A1, NPNT, COL14A1, CDKN1B, COL5A1, VWF, COMP, ITGB8, JAM3, COL5A3, ITGA2, LAMC1, ITGAX, COL17A1, COL13A1, VTN, COL1A1, ITGA11, COL6A5, COL15A1, COL4A5, HSPG2, CBL, COL23A1, AGRN, COL6A3, ITGAV, CSF1, COL5A2, ANGPTL3, PIK3C2A, TGFBR2, LAMA4, THBS2, COL6A1, ITGB6, FBN1, ITGA6, ITGA4, ICAM1, ITGA8, ROCK1, LAMA3, NID1, ITGA3, COL6A2, COL6A6, COL4A4, TLN1, LAMB2

Column: Table_2.XLSX-2week_LAA-Unnamed_8
Caption: Click here for additional data file
Genes (92): LAMA4, COMP, PIK3R3, ITGA6, VAV3, LAMC3, LAMC1, CCND2, HGF, PDGFRA, COL5A3, PIP5K1C, DOCK1, LAMB1, PAK5, PARVA, FLT4, ITGA2, GSK3B, TLN1, THBS3, VAV2, CAV2, ARHGAP5, PIK3R2, SHC2, CCND3, COL4A2, ACTB, ITGA9, ACTN3, ERBB2, LAMA3, EGFR, ITGA8, TNXB, BRAF, ITGB8, VASP, IGF1, COL6A6, BCAR1, FLT1, ROCK1, JUN, COL6A1, PRKCA, ACTG1, PGF, PIK3CG, COL4A6, SRC, XIAP, ELK1, FN1, SOS1, COL5A1, PAK4, ITGB6, LAMB2, LAMB3, MAPK9, RELN, COL1A1, COL3A1, ITGA3, ITGA7, THBS2, VWF, COL6A2, MYLK, COL6A3, LAMA2, FLNA, BIRC3, VTN, COL4A4, COL5A2, AKT2, SOS2, CCND1, MET, BCL2, PRKCB, PTEN, TLN2, LAMA5, COL1A2, ITGAV, ITGA4, ITGA11, CRKL
